Paper: PMC12675509
Source: Rummagene, which extracts columns of genes from supplementary tables. Genes are given as human symbols even where the study used another organism, and not in the table's order.

Column: 41467_2025_66282_MOESM4_ESM.xlsx-Fig_1e-Relative_mRNA_expression; 41467_2025_66282_MOESM4_ESM.xlsx-Fig_1e-Unnamed_9
Genes (15): ACACA, ACLY, ACSL3, CBS, CISD1, FANCD2, FDFT1, FTH1, GPX4, HMGCR, HMOX1, HSBP1, NQO1, SLC7A11, SQLE

Column: 41467_2025_66282_MOESM4_ESM.xlsx-Fig_4a-Unnamed_1
Genes (32): CHD1, CREB1, CREM, CUX1, E2F1, EGR1, ELK1, FOXA2, GATA2, HNF4A, HOXB4, KDM5B, MYCN, NANOG, NR0B1, NR1I2, PADI4, POU5F1, PPARD, RUNX1, SALL4, SMAD4, SOX11, SOX2, SPI1, STAT3, TBP, TCF3, TFEB, TP63, TRIM28, ZFX
